Paper: PMC11458770
Gene lists read by software from the paper's tables and supplementary files (Rummagene). Names were converted to human gene symbols, whatever the organism studied; row order is not kept.

Column: 41408_2024_1153_MOESM1_ESM.pdf-1-Antibody
Genes (6): BCL2, BCL6, LMO2, MME, MYC, SOX11

Column: 41408_2024_1153_MOESM3_ESM.xlsx-Supplementary_TableS4-Supplementary_Table_S4_Genes_included_in_the_SureSelectXT_custom_panel_GRCh37_hg19_used_for_the_NGS_analysis
Genes (171): ABCA7, ACTB, ACTG1, ALDH18A1, APC, ARID1A, ARID5B, ATM, B2M, BCL10, BCL11A, BCL2, BCL2L1, BCL6, BCL7A, BCOR, BLM, BRAF, BRCA2, BTG1, BTG2, BTK, CARD11, CCND1, CCND3, CD58, CD70, CD79A, CD79B, CD83, CDC50A, CDKN2A, CHST2, CIITA, CLTC, CREBBP, DAZAP1, DDX3X, DIS3, DOCK8, DTX1, DUSP2, EBF1, EDRF1, EGR1, EIF4A2, EP300, EPB41, ETS1, ETV6, EZH2, FAS, FBXO11, FBXW7, FOXC1, FOXO1, FOXP1, GNA13, GNAI2, GRHPR, H1-3, H1-4, H2BC12, H3C2, HDAC7, HLA-A, HLA-B, HLA-C, HLA-DMB, ID3, IGH, IGK, IGL, IKBKB, IL10RA, IL16, IRF2BP2, IRF4, IRF8, ITPKB, JUNB, KLF2, KLHL14, KLHL21, KLHL42, KLHL6, KMT2C, KMT2D, KRAS, LCOR, MAP2K1, MAPK1, MED16, MEF2B, MPEG1, MYC, MYD88, MYOM2, NFKB1, NFKBIA, NFKBIE, NFKBIZ, NOL9, NOTCH1, NOTCH2, NRAS, NSD2, OSBPL10, P2RY8, PABPC1, PCBP1, PDGFRA, PIK3CD, PIK3R1, PIM1, PIM2, POU2F2, PPP1R9B, PRDM1, PRKCB, PRKDC, PRRC2C, PTPN1, RAC2, RB1, RELN, RFTN1, RHOA, S1PR2, SEC24C, SEMA5A, SETD1B, SETD2, SGK1, SLC1A5, SMARCA4, SOCS1, SP140, SPEN, SPTBN5, STAT3, STAT6, TAF1, TAP1, TBL1XR1, TCF3, TENT5C, TET2, TNFAIP3, TNFRSF14, TNFSF9, TNIP1, TNRC18, TOX, TP53, TP53BP1, TP63, TP73, TRAF2, TRAF3, TRIP12, TRRAP, UBE2A, UNC5D, VMP1, WDR24, WEE1, XBP1, ZC3H12D, ZFP36L1, ZNF516

Column: 41408_2024_1153_MOESM6_ESM.xlsx-Current_study-Unnamed_5
Genes (78): ACTB, ARID1A, ARID5B, ATM, B2M, BCL10, BCL7A, BRCA2, BTG2, CARD11, CCND3, CREBBP, DDX3X, DIS3, DOCK8, DUSP2, EBF1, EDRF1, EGR1, EIF4A2, EPB41, ETS1, EZH2, FBXO11, FOXC1, FOXO1, GNA13, GNAI2, H1-3, H2BC12, HLA-C, ID3, IKBKB, IL16, IRF8, ITPKB, KLHL21, KLHL6, KMT2C, KMT2D, KRAS, LCOR, MAP2K1, MPEG1, MYC, MYD88, MYOM2, NFKBIA, NFKBIE, P2RY8, PABPC1, PIK3R1, PIM1, PRDM1, PRKCB, PRKDC, PRRC2C, RB1, RELN, RFTN1, RHOA, SEC24C, SETD1B, SMARCA4, SP140, SPEN, SPTBN5, TAF1, TBL1XR1, TCF3, TET2, TNFRSF14, TNRC18, TP53, TRRAP, UNC5D, WDR24, ZFP36L1

Column: 41408_2024_1153_MOESM6_ESM.xlsx-Current_study-Unnamed_6
Genes (78): ACTB, ARID1A, ARID5B, ATM, B2M, BCL10, BCL7A, BRCA2, BTG2, CARD11, CCND3, CREBBP, DDX3X, DIS3, DOCK8, DUSP2, EBF1, EDRF1, EGR1, EIF4A2, EPB41, ETS1, EZH2, FBXO11, FOXC1, FOXO1, GNA13, GNAI2, H1-3, H2BC12, H2BC4, HLA-C, ID3, IKBKB, IL16, IRF8, ITPKB, KLHL21, KLHL6, KMT2C, KMT2D, KRAS, MAP2K1, MPEG1, MYC, MYD88, MYOM2, NFKBIA, NFKBIE, P2RY8, PABPC1, PIK3R1, PIM1, PRDM1, PRKCB, PRKDC, PRRC2C, RB1, RELN, RFTN1, RHOA, SEC24C, SETD1B, SMARCA4, SP140, SPEN, SPTBN5, TAF1, TBL1XR1, TCF3, TET2, TNFRSF14, TNRC18, TP53, TRRAP, UNC5D, WDR24, ZFP36L1

Column: 41408_2024_1153_MOESM6_ESM.xlsx-Ramis-Zaldivar_2020-Unnamed_8
Genes (18): ABCA7, APC, ARID1A, BRAF, BRCA2, CCND3, DDX3X, EZH2, H1-4, ID3, IRF8, KMT2C, MYC, PIK3R1, SEMA5A, SMARCA4, TAF1, TP53
